Gene lists read by software from the paper's tables and supplementary files (Rummagene). Names were converted to human gene symbols, whatever the organism studied; row order is not kept.

Genes (43): AZU1, BPI, CCL20, CCL3, CCL3L1, CCL3L3, CCL4L1, CCL4L2, CD24, CD83, CEACAM6, CEACAM8, CTSG, CXCL2, DEFA1B, DEFA3, DEFA4, DNAAF1, ELANE, FUT4, G0S2, GZMH, HLA-DRB1, HP, IER3, IL1B, IL6, LCN2, LTF, MAFB, MPO, MS4A3, NFKBIZ, NLRP3, OLR1, PHLDA1, RIPK2, RNASE3, SGK1, THBS1, TNF, TNFAIP3, ZC3H12A
Column: txd-5-e436-s001.docx-0-Gene_name; txd-5-e436-s002.docx-0-Gene_name
Caption: SUPPLEMENTARY MATERIAL

Genes (33): ABLIM1, CCR7, CD248, CD27, EPHX2, ERAP2, FCMR, FLNB, GIMAP5, GIMAP7, GIMAP8, HLA-DQA1, IL7R, IMP3, ITK, JCHAIN, KLHL3, LEF1, LRRN3, MAL, MYOM2, NELL2, NOSIP, PCED1B, PDK4, PHGDH, PID1, PIK3IP1, PRAG1, PRKCA, RPS23, STMN3, TCEA3
Column: txd-5-e436-s001.docx-1-Gene_name; txd-5-e436-s002.docx-1-Gene_name
Caption: SUPPLEMENTARY MATERIAL

Paper: PMC6445656
